Gene lists read by software from the paper's tables and supplementary files (Rummagene). Names were converted to human gene symbols, whatever the organism studied; row order is not kept.

Genes (6): BCL2, KLF4, IARS1, IGF1R, PIK3CD, YY1
Column: oncotarget-05-6687-s001.pdf-17-Target
Caption: on endothelial cell (EC) growth, of which 41 were confirmed in a secondary screen (**Supplementary Fig. S1**)

Paper: PMC4196156
